Paper: PMC12109320
Source: Rummagene, which extracts columns of genes from supplementary tables. Genes are given as human symbols even where the study used another organism, and not in the table's order.

Column: biology-14-00533.nxml-Table_1-Analyzed_Marker
Genes (8): ACP5, CD14, CD163, CTSK, MAFB, MMP9, NFATC1, TNFRSF11A
